Paper: PMC4488002
Gene lists read by software from the paper's tables and supplementary files (Rummagene). Names were converted to human gene symbols, whatever the organism studied; row order is not kept.

Column: JNME2015-760689.nxml--Enzyme
Caption: CYP2BCYP2B1CYP2CCYP2C6CYP2C9Myricetin Onions, berries, grapes, and red wine [58]CYP2C19CYP2D6CYP2E1
Genes (5): CYP2C9, CYP2B6, CYP2C19, CYP2E1, CYP2D6
